Gene lists read by software from the paper's tables and supplementary files (Rummagene). Names were converted to human gene symbols, whatever the organism studied; row order is not kept.

Genes (36): CD209, TBX21, SIGLEC5, NCR1, IL10, MS4A1, CEACAM3, CD14, VSIG4, FCGR2A, C3AR1, CSF3R, NOS2, CCL2, PTGS2, CD19, CD8B, CSF1R, CLEC9A, OCA2, CD8A, FCGR3B, IRF5, CD86, S100A12, KLRD1, CD163, CD70, CD22, CCR8, CD68, GATA3, FOXP3, FCRL2, KIR3DL3, FPR1
Column: 12876_2022_Article_2257.nxml--Gene_markers
Caption: process, we conducted a correlation analysis between the hub genes and EMT markers. Table **3**  The expression correlation of CDKN2A, CMTM8, ILK and EMT markersCORMesenchymal markersMMP7MMP9MMP3Epithelial markersTJP1

Paper: PMC9013447
